Paper: PMC8767764
Gene lists read by software from the paper's tables and supplementary files (Rummagene). Names were converted to human gene symbols, whatever the organism studied; row order is not kept.

Column: v1.xml-Table_2-Arm
Genes (6): C2 C3 C4A C5 C6 C7
